Source: Rummagene, which extracts columns of genes from supplementary tables. Genes are given as human symbols even where the study used another organism, and not in the table's order.

Genes (7): AHRR, ARNT, TIPARP, AHR, CYP1A1, CYP1B1, GAPDH
Column: fgene-11-582796.nxml--Genes_Accession_No
Caption: patients might indeed be unstable and degraded at either the mRNA or/and protein level. **Table 2**  Relative mRNA expression of AHR and AHR-target genesAHRCYP1A1CYP1B1TiPARPARNTAHRR

Genes (5): AHR, CYP1B1, AHRR, CYP1A1, ARNT
Column: fgene-11-582796.nxml--Gene
Caption: patients might indeed be unstable and degraded at either the mRNA or/and protein level. **Table 2**  Relative mRNA expression of AHR and AHR-target genesAHRCYP1A1CYP1B1TiPARPARNTAHRR

Paper: PMC7542227
